Paper: PMC10120970
Gene lists read by software from the paper's tables and supplementary files (Rummagene). Names were converted to human gene symbols, whatever the organism studied; row order is not kept.

Column: pwac021_suppl_supplementary_material.docx-0-Gene
Caption: evenness of gut microbiota observed at night have a trend of relatively higher levels (**Fig. S1A**)  Click here for additional data file
Genes (6): AHCY, CLOCK, CRY1, GAPDH, NR1D2, PER2
